Paper: PMC8684646 (part 10 of 11)
Source: Rummagene, which extracts columns of genes from supplementary tables. Genes are given as human symbols even where the study used another organism, and not in the table's order.

Column: 13099_2021_474_MOESM6_ESM.xlsx-G_Coprococcus_RNT-ens_gene_id; 13099_2021_474_MOESM6_ESM.xlsx-G_Coprococcus_RNT-mol_name
Caption: The integral fine mapping results are shown in Additional file 5, **6**  Additional file 6: Table S6. Fine mapping results for gut microbiota in transverse colon
Genes (31): PLEKHA1, ERMAP, FOXJ3, DMBT1, TFB1M, ACADSB, SVBP, RTP4, ARMS2, SCMH1, ARHGEF7, ALDH9A1, BTBD16, PKD1L2, CARS2, UGGT2, PCCB, CENPN, HYI, RGS5, MAP1LC3B, IL20RB, CMC2, CFAP144, SNX19, C1orf50, TACC2, CNKSR3, ZMYND12, C10orf88, CLDN10

Column: 13099_2021_474_MOESM6_ESM.xlsx-G_Coriobacteriaceae_RNT-ens_gene_id; 13099_2021_474_MOESM6_ESM.xlsx-G_Coriobacteriaceae_RNT-mol_name
Caption: The integral fine mapping results are shown in Additional file 5, **6**  Additional file 6: Table S6. Fine mapping results for gut microbiota in transverse colon
Genes (49): CCDC81, COMMD7, GTF2H5, C9orf72, SLC22A3, EMILIN3, MAPRE1, HTR1D, NOL4L, FOXRED1, UTS2B, DUSP15, ABHD12, CCDC6, ITGB3BP, PYGB, PUS3, CCDC15, LPIN3, SLC16A9, ZNF337, SMAD4, SLC22A1, FXYD2, CISD1, BICC1, SLC5A4, USP48, MYLK2, JAK1, TMEM218, TCP1, ROBO3, P3H2, ZGRF1, CCDC50, RSPH3, DNMT3B, RTCB, CHEK1, NINL, LARP7, DCPS, IFT74, PICALM, NBPF3, SIDT2, TTLL9, APMAP

Column: 13099_2021_474_MOESM6_ESM.xlsx-G_Desulfovibrio_RNT-ens_gene_id
Caption: The integral fine mapping results are shown in Additional file 5, **6**  Additional file 6: Table S6. Fine mapping results for gut microbiota in transverse colon
Genes (97): DCTD, SARDH, FAM174C, WLS, DBH, DUSP18, SHC2, ZNF593, CBLN3, NDUFS7, MTMR3, SLC9A1, CSNK1G2, ABCA7, OGFRL1, EMC9, CD207, SMTN, ZNF436, RIPK3, AP3D1, PNRC2, MTFR1L, SH3BGRL3, EFNA2, LDLRAP1, SLC35A5, LTB4R, WWC2, SFI1, INVS, POLR2E, GTPBP8, NIPA1, CRHR2, BRD3OS, GAS2L1, TSSK4, NAGK, GPX4, GRIN3B, MIMS2, WDR18, PIGV, DHDDS, STX17, RHCE, CPVL, TGM1, ATP8B3, C3orf38, SNX13, DAD1, PLPP2, AK8, HTR1D, TIMCC, MYOM3, C2CD4C, NIPAL3, LPIN2, DHRS1, OSBP2, ERP44, CEP85, NIPSNAP1, CPNE6, ABHD10, PLPPR1, DDX31, THOC5, SDR39U1, PCSK4, SURF6, SEC14L6, TMTC1, RBM23, SURF1, MORC2, AMH, SLC35E4, CFAP44, ATP5F1D, LIMK2, CGGBP1, OXA1L, COL15A1, ADAMTS13, RHD, PSMB5, FBXO41, CNKSR1, HAUS4, VAV2, ABO, BSG, KHNYN

Column: 13099_2021_474_MOESM6_ESM.xlsx-G_Desulfovibrio_RNT-mol_name
Caption: The integral fine mapping results are shown in Additional file 5, **6**  Additional file 6: Table S6. Fine mapping results for gut microbiota in transverse colon
Genes (98): MTFR1L, COL15A1, CNKSR1, DHRS1, CEP85, PNRC2, VAV2, PSMB5, NIPSNAP1, ABO, C2CD4C, CBLN3, DAD1, PLPPR1, BRD3OS, SH3BGRL3, NAGK, RHCE, NDUFS7, RIPK3, CGGBP1, ERP44, OGFRL1, GRIN3B, TMTC1, ATP5F1D, SURF6, OSBP2, HAUS4, WDR18, OXA1L, FAM174C, PLPP2, C3orf38, ABHD10, CRHR2, MORC2, STX17, AK8, SURF1, KHNYN, AMH, MYOM3, HTR1D, TSSK4, GAS2L1, LPIN2, PCSK4, AP3D1, ATP8B3, SLC35A5, ZNF436, THOC5, DUSP18, RBM23, DBH, DCTD, CPVL, SMTN, GPX4, WWC2, LDLRAP1, ZNF593, MTMR3, CFAP44, CSNK1G2, DHDDS, ADAMTS13, CPNE6, TIMCC, SDR39U1, RHD, NIPA1, TGM1, CD207, ABCA7, LTB4R, CHN2, SEC14L6, SFI1, LIMK2, FBXO41, SLC35E4, MIMS2, BSG, SNX13, WLS, EFNA2, SARDH, SLC9A1, PIGV, NIPAL3, INVS, DDX31, POLR2E, EMC9, SHC2, GTPBP8

Column: 13099_2021_474_MOESM6_ESM.xlsx-G_Dialister_RNT-ens_gene_id
Caption: The integral fine mapping results are shown in Additional file 5, **6**  Additional file 6: Table S6. Fine mapping results for gut microbiota in transverse colon
Genes (106): SLC39A2, MOBP, WDR93, EIF2B3, TSPO, EFCAB6, RPGRIP1, PDE6G, ANKRD24, CHAF1A, GOLGA6L9, UHRF1, MSH2, CYBC1, GNG12, PRMT7, C15orf40, SLC38A10, PEX11A, CDH16, LASP1NB, ARMC1, KLHL33, CISD3, DRC8, ARL16, TSNAXIP1, HNRNPH1, MAPK9, SLC7A6, RUFY1, UTP4, EXOG, TICRR, CPEB1, FBXL20, XYLB, AP3S2, CCNB1IP1, PARP2, LMTK1, OGFOD3, GSDMB, MSL1, TSPAN10, FBXL8, PGAP3, AXDND1, MESP1, CCDC137, PARVG, CANX, DUS3L, ELMO3, SIRT5, MFGE8, ARFGAP3, POLG, CRIPT, TBC1D9B, GFOD1, UBXN6, ZFAND2B, WHAMM, ARHGEF40, RPL14, SNTB2, DCXR, AP3B2, TK2, SGIP1, PLXDC1, ATP6V1E2, PSMB3, ZNF454, CFAP144, PCGF2, TTC21A, PNP, GORASP1, FUT6, NPLOC4, MIS18BP1, GSDMA, CMTM3, SAMM50, MED24, MTFR1, B3GNT9, CAPS, GOLGA6L10, OSGEP, VXN, SDCCAG8, RAMAC, LONP1, SMARCE1, ADHFE1, DYNLT5, KRT24, VMAC, SAXO2, RPSA, OXLD1, HYI, NFATC3

Column: 13099_2021_474_MOESM6_ESM.xlsx-G_Dialister_RNT-mol_name
Caption: The integral fine mapping results are shown in Additional file 5, **6**  Additional file 6: Table S6. Fine mapping results for gut microbiota in transverse colon
Genes (107): HYI, PARP2, GSDMB, WHAMM, CCDC137, SLC39A2, VXN, HNRNPH1, RPL14, TBC1D9B, RPGRIP1, EXOG, TK2, PSMB3, SLC38A10, PDE6G, PNP, TSPO, KLHL33, ELMO3, MSL1, RAMAC, POLG, DYNLT5, OGFOD3, SAXO2, UBXN6, DUS3L, NPLOC4, UTP4, GNG12, LASP1NB, LMTK1, WDR93, CCNB1IP1, ARFGAP3, CISD3, RPSA, MTFR1, VMAC, GOLGA6L9, DRC8, TSPAN10, ARHGEF40, MSH2, OSGEP, SMARCE1, EIF2B3, MED24, MIS18BP1, CRIPT, CMTM3, MOBP, SLC7A6, CYBC1, FBXL20, RUFY1, TTC21A, MAPK9, GFOD1, PLXDC1, CFAP144, ANKRD24, SNTB2, XYLB, OXLD1, AP3B2, AXDND1, CHAF1A, GORASP1, SAMM50, CANX, FUT6, MESP1, PRMT7, TSNAXIP1, UHRF1, TICRR, ZNF454, CDH16, CPEB1, EFCAB6, KRT24, TBC1D7, NFATC3, ARL16, SDCCAG8, ARMC1, ZFAND2B, GSDMA, AP3S2, PGAP3, FBXL8, SIRT5, B3GNT9, ADHFE1, LONP1, C15orf40, PARVG, ATP6V1E2, GOLGA6L10, DCXR, CAPS, SGIP1, PEX11A, PCGF2, MFGE8

Column: 13099_2021_474_MOESM6_ESM.xlsx-G_Dorea_RNT-ens_gene_id
Caption: The integral fine mapping results are shown in Additional file 5, **6**  Additional file 6: Table S6. Fine mapping results for gut microbiota in transverse colon
Genes (92): MARK1, CDRT4, B3GALT1, HOXD1, CALB2, PARP14, DHRS9, SPATA20, TEKT3, COMMD10, NME1-NME2, NME1, MTMR6, GNGT2, NOSTRIN, PGPEP1, ATP5MC3, CCDC14, SGCA, TPK1, ZFHX3, F11, IQCB1, ZNF253, ZNF19, WDR27, BORCS8, CDIP1, SEPTIN12, UBA52, MRPL27, MTSS2, XYLT2, ROPN1, YJEFN3, CPAP, DNASE1, CENPU, WRN, KLKB1, PTPN12, NMRAL1, LNPK, CHRNA1, TTC19, R3HCC1, IST1, NLRC3, AFAP1, HCLS1, SSBP4, LEPROTL1, PHLPP2, ARHGAP24, STC1, CENPV, CMTR2, FGL2, MGRN1, TVP23C, IL34, DHODH, GSAP, ISYNA1, TRAP1, ZNF506, TRMT44, G6PC2, FAM149A, LRRC75A, EAF2, PMFBP1, RAB3GAP2, ACOX3, COLEC11, C6orf120, HAPLN4, TAC4, ANKRD40, CCAR2, LPAR2, STK39, MYCBPAP, EPN3, TPO, PDK2, SPC25, POMZP3, ZNF23, WDR5B, ZNF500, PAM16

Column: 13099_2021_474_MOESM6_ESM.xlsx-G_Dorea_RNT-mol_name
Caption: The integral fine mapping results are shown in Additional file 5, **6**  Additional file 6: Table S6. Fine mapping results for gut microbiota in transverse colon
Genes (93): UBA52, CCDC14, NMRAL1, MARK1, TRAP1, ISYNA1, CENPV, CPAP, PTPN12, STC1, CMTR2, TEKT3, DHRS9, NME1, CDIP1, HAPLN4, PMFBP1, EAF2, MTSS2, PARP14, CALB2, WDR27, BORCS8, TPO, ZFHX3, ZNF23, STK39, LEPROTL1, IST1, LPAR2, PGPEP1, CCAR2, G6PC2, HOXD1, ANKRD40, SSBP4, WDR5B, LNPK, TVP23C, MYCBPAP, ZNF253, MRPL27, ACOX3, PHLPP2, WRN, PAM16, GNGT2, DHODH, COLEC11, IQCB1, TRMT44, LRRC75A, TPK1, POMZP3, MTMR6, CHRNA1, SEPTIN12, CDRT4, RAB3GAP2, FGL2, XYLT2, KLKB1, PDK2, SGCA, NOSTRIN, EPN3, IL34, ROPN1, F11, GSAP, MGRN1, CENPU, AFAP1, ZNF19, COMMD10, TAC4, B3GALT1, DNASE1, SPC25, ATP5MC3, SPATA20, ZNF506, HCLS1, R3HCC1, ZNF500, TTC19, FAM149A, YJEFN3, NLRC3, ARHGAP24, NME1-NME2, MEF2B, C6orf120

Column: 13099_2021_474_MOESM6_ESM.xlsx-G_Eisenbergiella_RNT-ens_gene_id; 13099_2021_474_MOESM6_ESM.xlsx-G_Eisenbergiella_RNT-mol_name
Caption: The integral fine mapping results are shown in Additional file 5, **6**  Additional file 6: Table S6. Fine mapping results for gut microbiota in transverse colon
Genes (181): MRI1, LIMK1, MANBA, NFASC, SAV1, CDC25A, CYTH3, EFCAB5, TPRA1, PCDHB12, ATOX1, COX17, AGTR1, GM2A, DNAJB14, ZP3, RBM44, POLM, GPATCH2L, TAMM41, PKHD1L1, RSPO4, PMS2, ZNHIT6, BRME1, PAIP1, PCDHB2, FAM135B, ABHD12B, MLPH, ZNF217, FCHSD1, DSTYK, PCDHB16, GSK3B, NOP56, GOSR1, FASTKD4, SYCP2L, LAMTOR3, FAT2, AKAP11, PPP1R3G, CHST13, IHO1, FPGT, SLC6A1, NBEAL2, SENP7, P4HTM, ZSCAN2, ESRRB, HPS3, TMED9, MDH2, SSH2, TEFM, DNAH5, HS2ST1, VCPKMT, KLF15, UIMC1, EEF1E1, ACADM, EPSTI1, NNT, LY86, NME6, EEPD1, DMAC2L, PRELID1, GTF2IRD2, POGLUT1, NSFL1C, DDX56, SACM1L, RAB24, CRLF3, SLC6A20, ADGRL1, VASH1, TNNI3K, VPS41, PCDHB8, TRIO, MGLL, TTLL5, RGS14, BLVRA, WDR73, ST6GALNAC3, RNF123, LRRIQ3, CNTN2, B4GALT7, TSEN2, TPO, LIMD1, PARP8, ACAD9, PTGR3, FYCO1, SNTG2, WDR6, ELMO1, MXD3, FGL2, ARIH2, SLC36A1, HOOK2, MSH4, ANKRD13B, KBTBD12, ARF6, DAGLB, ZNF592, CRIPTO, RAB6C, VWA8, KCNK9, QRICH1, GALNT17, NUDCD3, POMZP3, EPDR1, TMEM81, DTX2, STYXL1, RFX3, NEDD4L, RNF14, NIN, RAC1, TRIM9, SIRPB1, PCDHA2, PDE8A, FARSA, MYO18A, TRIM73, NMB, ZNF589, LYRM4, SYN2, NUCKS1, UPK3B, SLC41A1, HIP1, TREX1, FAM153A, AOAH, PSMF1, PCSK2, GPR141, SIRPB2, RAB29, DBNL, LARS2, CRYZ, ALPK3, TP53I13, CCZ1B, SH3YL1, POM121, PM20D1, PYGL, CFAP91, IMP4, C5orf34, COA1, MKRN2, ATG7, GOLGA6L4, ZDHHC3, DAPP1, NCKIPSD, SLC44A5, GFRA2, ESPNL, NICN1, CCZ1

Column: 13099_2021_474_MOESM6_ESM.xlsx-G_Erysipelotrichaceae_RNT-ens_gene_id; 13099_2021_474_MOESM6_ESM.xlsx-G_Erysipelotrichaceae_RNT-mol_name
Caption: The integral fine mapping results are shown in Additional file 5, **6**  Additional file 6: Table S6. Fine mapping results for gut microbiota in transverse colon
Genes (43): PPP2R1A, LOX, UBE2L6, HAVCR1, ZNF880, GLYATL1, ZNF649, CHST2, ZNF175, JARID2, SNX2, SIGLEC14, AXDND1, TIMD4, TDRD5, GALNTL6, NPHS2, YPEL4, MTNAP1, ZNF841, SIGLEC12, LHX4, TOR3A, MED7, ZFAND2B, ZNF83, RGS5, PPIC, MED19, ADAM19, ZNF432, ZNF600, TIMM10, SMTNL1, ZNF701, NIPAL4, ATP5PD, AGA, DTNBP1, ZNF528, AADAT, ALDH9A1, ARMC7

Column: 13099_2021_474_MOESM6_ESM.xlsx-G_Escherichia_Shigella_RNT-ens_gene_id; 13099_2021_474_MOESM6_ESM.xlsx-G_Escherichia_Shigella_RNT-mol_name
Caption: The integral fine mapping results are shown in Additional file 5, **6**  Additional file 6: Table S6. Fine mapping results for gut microbiota in transverse colon
Genes (46): FKBP7, CD2BP2, EVA1B, NAT10, STX1B, ZNF668, CAT, TLCD3B, LAT, BCL7C, TBX6, HSD3B7, OSBPL6, TRMT9B, YPEL3, RNF40, MNMIP1, PDE11A, CTSB, MEST, SUCLA2, APIP, PRRT2, RBM43, ITGAD, HOXD1, MTMR9, ZNF764, PIBF1, SULT1A1, STX4, PDHX, ZNF646, EIF3C, INO80E, GJB5, KAT8, ITM2B, NEIL2, DOC2A, EXOC4, COPG2, RALA, IKBIP, NFATC2IP, CACNB4

Column: 13099_2021_474_MOESM6_ESM.xlsx-G_Faecalibacterium_RNT-ens_gene_id; 13099_2021_474_MOESM6_ESM.xlsx-G_Faecalibacterium_RNT-mol_name
Caption: The integral fine mapping results are shown in Additional file 5, **6**  Additional file 6: Table S6. Fine mapping results for gut microbiota in transverse colon
Genes (44): CATSPERB, CLIC5, MARK1, INCA1, TDRD6, RBBP9, AGTR1, ADGRF4, USP6, NUP88, C9orf40, CTTN, HPS3, SLC52A1, KRTAP5-8, RETREG1, CGGBP1, MIS12, KRTAP5-9, CPSF2, ATXN3, SLC25A27, PPFIA1, TPO, ITGB3BP, SUPT3H, RABEP1, ITFG1, RAB3GAP2, JAK1, COLEC11, C3orf38, TRIP11, NMRK1, CNTN6, ANO1, CHRNE, TC2N, SCIMP, CAMTA2, LONP2, ZNF232, SPAG7, C17orf107

Column: 13099_2021_474_MOESM6_ESM.xlsx-G_Faecalitalea_RNT-ens_gene_id; 13099_2021_474_MOESM6_ESM.xlsx-G_Faecalitalea_RNT-mol_name
Caption: The integral fine mapping results are shown in Additional file 5, **6**  Additional file 6: Table S6. Fine mapping results for gut microbiota in transverse colon
Genes (129): ANO5, DRC4, TMEM220, TMC4, QDPR, HSD17B11, FANCF, ADAM10, KRT7, ARMC7, KLRC2, ARHGAP29, OVGP1, TMEM116, ATP5PD, ELMOD1, BROX, GNG4, KLHDC7A, APRT, NDUFA3, LMCD1, ZNF320, ZNF761, RNF166, AIDA, PRPSAP1, GIT2, MAVS, LGALS3, VPS29, ZNF880, TAS2R10, KCTD10, DCAF16, RNF157, KLRC1, MRPS7, KIAA0040, FBF1, TRIM65, NAP1L5, DBNDD1, MRPL38, CLEC7A, CDC25B, CFAP70, SCIN, ABAT, CWF19L2, DNAJC15, PROM1, ADK, LYST, SLC22A31, GRIN2C, ZNF276, SVIP, RGS5, ZNF816, ERO1B, SCO1, MFSD11, CROCC, CLEC12B, VWDE, CNIH4, MAPKAPK5, CDH26, XPC, CCDC122, NUP85, CUBN, VDAC2, RCVRN, ALDH9A1, YBX3, PPP2R1A, ZNF677, RPS9, MRC1, FAM216A, C1QL3, TEN1, LAIR2, DDX20, RPL13, CDK10, PTER, DEF8, HSD17B13, PADI2, ZNF415, ZNF528, RWDD3, ARPC3, SLC33A1, OSCAR, NSUN6, ST7L, ZNF611, GABRB3, ANAPC7, EPSTI1, AP3M1, LGALS8, TAF1A, PTPN13, LRMDA, NUDT9, ZNF701, GGA3, TTC6, TLR5, ZNF160, GPN3, ZNF600, TMEM230, QRICH2, PRORP, RASAL1, TRDMT1, RALGAPA1, ZNF83, RSU1, MTR, NBPF1, LILRA3, CLEC12A

Column: 13099_2021_474_MOESM6_ESM.xlsx-G_Firmicutes_RNT-ens_gene_id; 13099_2021_474_MOESM6_ESM.xlsx-G_Firmicutes_RNT-mol_name
Caption: The integral fine mapping results are shown in Additional file 5, **6**  Additional file 6: Table S6. Fine mapping results for gut microbiota in transverse colon
Genes (31): NMNAT3, DZIP1L, LYRM4, FAIM, DDHD2, TRIM9, RFC1, ADAM9, SAV1, PPP1R3G, ABHD12B, ELP1, FRRS1L, CTNNAL1, NAXE, PYGL, ARHGEF11, CFAP44, SPDL1, MPPE1, TXNDC16, ADAM32, A4GNT, KLHL5, TMEM245, GLMP, SIDT1, RIT1, GTPBP8, TTC24, BGLAP

Column: 13099_2021_474_MOESM6_ESM.xlsx-G_Fusicatenibacter_RNT-ens_gene_id; 13099_2021_474_MOESM6_ESM.xlsx-G_Fusicatenibacter_RNT-mol_name
Caption: The integral fine mapping results are shown in Additional file 5, **6**  Additional file 6: Table S6. Fine mapping results for gut microbiota in transverse colon
Genes (37): OXER1, METTL18, SLC24A2, SF3B2, LAMP5, ARL2, KLC2, SNX15, GORAB, WDR35, SNX32, NME7, PCNX3, CPNE8, MCM8, SAC3D1, FKBP2, CTSW, TMX4, CCDC88B, GATB, MAP3K11, MARK2, PPP1R14B, RNF122, TRPT1, RPS3A, DCLK2, POFUT3, DPP3, CNTN1, CRLS1, COX7A2L, RNASEH2C, RPS6, HAAO, CFL1

Column: 13099_2021_474_MOESM6_ESM.xlsx-G_Gemmiger_RNT-ens_gene_id; 13099_2021_474_MOESM6_ESM.xlsx-G_Gemmiger_RNT-mol_name
Caption: The integral fine mapping results are shown in Additional file 5, **6**  Additional file 6: Table S6. Fine mapping results for gut microbiota in transverse colon
Genes (60): TMEM37, RALB, RNF4, SCTR, STAB1, NEK4, RFX3, PSMD2, RFT1, ABT1, ZNF391, ESPNL, ZSCAN9, MPHOSPH8, TMEM129, MARCO, MCCC1, ACTR8, MAP6D1, SFMBT1, HSD17B12, ASB1, GRM2, ZKSCAN8, EML6, NT5DC2, UVSSA, RNF212, FAM53A, MLPH, ZFYVE28, H4C12, PPM1M, PGBD1, TSPYL5, EAF2, ZSCAN12, IFT54, XPO4, GRK4, ITIH4, GLYCTK, FGFR3, ZKSCAN3, EPB41L5, ACCS, ADAM10, STEAP3, WDR5B, PARP14, ROPN1, TACC3, ATP11B, SEC22A, YEATS2, MAEA, IFT88, ACYP2, EXT2, ZNF184

Column: 13099_2021_474_MOESM6_ESM.xlsx-G_Hespellia_RNT-ens_gene_id; 13099_2021_474_MOESM6_ESM.xlsx-G_Hespellia_RNT-mol_name
Caption: The integral fine mapping results are shown in Additional file 5, **6**  Additional file 6: Table S6. Fine mapping results for gut microbiota in transverse colon
Genes (40): POLR2J, CTC1, PMS1, WSB2, STX8, ARMC10, LPIN2, COX16, POLR2J3, FBXW8, ERAP2, RASA4B, RCVRN, HIBCH, SETD4, TXNDC15, CBR1, SPDYE6, GLS, ASNSD1, SIM2, ZNF717, COL28A1, INPP1, GDF9, RASA4, UPK3BL1, ORMDL1, CAMLG, CBR3, SAR1B, AKAP19, PRKRIP1, KIF3A, DOP1B, SKIC3, PCNX1, AP1S1, CEP68, POLR2J2

Column: 13099_2021_474_MOESM6_ESM.xlsx-G_Holdemanella_RNT-ens_gene_id
Caption: The integral fine mapping results are shown in Additional file 5, **6**  Additional file 6: Table S6. Fine mapping results for gut microbiota in transverse colon
Genes (67): KLHL12, ABO, ISX, CCDC13, SARDH, GFOD1, NKTR, PSMA4, ACSBG1, SMC2, RHD, AK8, SURF6, DDX31, SLC41A1, SYT2, DBH, DHDDS, RHCE, SEC22C, OSBPL6, PIGV, NIPSNAP3A, MPST, RPL26L1, BRD3OS, FMOD, SLC9A1, ADAMTS13, CHRNA5, TMED3, JARID2, RNPEP, TIMM17A, VAV2, LGALS2, ACTR8, RADIL, ZNF197, BNIP1, SH3BGRL3, ZNF660, CNKSR1, NUCKS1, APOL4, SURF1, SIRT5, IREB2, ZNF593, ZDHHC3, FKBP7, ZNF502, SLC29A4, TCAIM, OTOGL, PDE11A, TBC1D2B, CEP85, CIB2, POLR1D, PM20D1, MTHFS, MTFR1L, LDLRAP1, KIAA1143, FOXRED2, ANAPC4

Column: 13099_2021_474_MOESM6_ESM.xlsx-G_Holdemanella_RNT-mol_name
Caption: The integral fine mapping results are shown in Additional file 5, **6**  Additional file 6: Table S6. Fine mapping results for gut microbiota in transverse colon
Genes (68): ADAMTS13, JARID2, FMOD, SURF1, IREB2, POLR1D, ABO, SLC9A1, ACTR8, SMC2, SIRT5, DBH, NUCKS1, MTHFS, LDLRAP1, RADIL, CCDC13, BNIP1, RHCE, TBC1D2B, FKBP7, GFOD1, DHDDS, SLC41A1, CNKSR1, TBC1D7, TMED3, OTOGL, CEP85, SLC29A4, OSBPL6, CIB2, VAV2, BRD3OS, RHD, FOXRED2, ANAPC4, SH3BGRL3, PM20D1, SARDH, NKTR, KLHL12, ZNF502, CHRNA5, RPL26L1, SYT2, ZDHHC3, ZNF660, PIGV, ACSBG1, SEC22C, MPST, DDX31, TIMM17A, RNPEP, MTFR1L, KIAA1143, ZNF593, NIPSNAP3A, APOL4, AK8, ISX, LGALS2, ZNF197, TCAIM, PSMA4, PDE11A, SURF6

Column: 13099_2021_474_MOESM6_ESM.xlsx-G_Intestinibacter_RNT-ens_gene_id; 13099_2021_474_MOESM6_ESM.xlsx-G_Intestinibacter_RNT-mol_name
Caption: The integral fine mapping results are shown in Additional file 5, **6**  Additional file 6: Table S6. Fine mapping results for gut microbiota in transverse colon
Genes (86): DNMT3B, NARF, UIMC1, EGLN3, ZNF100, BRD3OS, ZNF337, SYNRG, RAB24, DUSP15, RIT2, PCGF2, MATN3, GGNBP2, LDAH, DUSP14, PCNX1, ZNF66, ZNF738, DDX52, ZNF708, FN3K, EIF2S1, QTGAL, ZNF492, ZNF257, PPA2, MAPRE1, OXLD1, OGFOD3, GABRB3, DCXR, ZNHIT3, ZNF98, TMED9, TTLL9, NOL4L, MYLK2, PRELID1, SRI, KRTAP5-8, TBC1D3F, VAV2, MMP28, MYO19, APMAP, ZNF493, PLEK2, ZNF714, SNX6, MRM1, B4GALT7, TADA2A, TTC32, ABHD12, CYBC1, NINL, ZNF43, ABCB1, FAM153A, ZNF208, FN3KRP, ZNF429, MXD3, WDR45B, CCL4, PYGB, RGS14, TMEM229B, STEAP2, EXD2, KRTAP5-9, COX16, SETBP1, HEXD, GTPBP10, WDR35, INTS12, CISD3, TSPAN10, ZNF431, AKAP6, CCDC57, CXXC4, COMMD7, RBM43

Column: 13099_2021_474_MOESM6_ESM.xlsx-G_Lachnospiraceae_RNT-ens_gene_id; 13099_2021_474_MOESM6_ESM.xlsx-G_Lachnospiraceae_RNT-mol_name
Caption: The integral fine mapping results are shown in Additional file 5, **6**  Additional file 6: Table S6. Fine mapping results for gut microbiota in transverse colon
Genes (71): ANTXRL, TMEM273, HAGH, TMCO1, MAB21L4, ABCA10, ALDH8A1, ZNF239, TAF2, ALDH9A1, BICDL2, AGAP4, TPSD1, USP10, RABGEF1, IFT140, CCDC154, TNFRSF11B, TAF1C, ZNF205, TYW1, MARCHF8, UBE2I, ANKMY1, HBS1L, AFG2B, MLST8, TMEM204, CLCN7, MBTPS1, NDUFB10, IGFALS, EDEM1, EGLN3, BRICD5, SPG11, TPSB2, PDPK1, MAPK8, SHF, MSRB1, PIP4K2A, AKAP6, DEPTOR, TELO2, ANXA2, GREP1, CATSPER2, SNX6, ECI1, SUMF1, AHI1, GPR35, ADAD2, HS3ST6, NDUFA10, SLC28A2, ZG16B, MGST3, AGAP9, CRCP, WASHC2C, ALOX5, FLYWCH1, FAHD1, CABCOCO1, DSCC1, FRMD5, TRIM69, EME2, SLC16A6

Column: 13099_2021_474_MOESM6_ESM.xlsx-G_Lactobacillus_RNT-ens_gene_id
Caption: The integral fine mapping results are shown in Additional file 5, **6**  Additional file 6: Table S6. Fine mapping results for gut microbiota in transverse colon
Genes (99): ERV3-1, ARFIP1, CERS4, CSGALNACT2, CD207, NBPF1, PADI2, ZNF107, GCC2, PTGR2, SUMF1, SULT1C4, TTC27, CLEC4G, ENTPD5, ZNF217, CFAP46, SKOR1, NLRC4, WDR25, PDGFRL, MTMR7, JAK1, ZNF713, LRRC27, TTLL5, SGIP1, HEMK2, ACOT1, CCT6A, CRCP, SULT1C2, EIF2B2, C3orf38, FAM216A, ANK1, PCM1, GUSB, ESRRB, AP3M2, ZNF736, TIPIN, CCT8, LIN52, FBXO41, ZNF33B, NSA2, DCAF4, RPS6KL1, ARPC3, GIT2, CLEC4M, TIMCC, SLC25A41, ANAPC7, CGGBP1, HEATR4, ASAH1, IQCH, VOPP1, ABCD4, KLHDC7A, POC5, ANKDD1B, XAB2, BEGAIN, DPYSL4, STK32C, ZNF273, RMND1, ACOT2, ZC3H12D, TMEM116, CROCC, JAKMIP3, RWDD2B, MAPKAPK5, RASAL1, SLC25A29, PPP2R2D, EDEM1, RABGEF1, NUPR2, LTN1, ACOT4, ZDHHC2, NPIPA2, PGF, MLH3, ADGRE1, KCTD10, GPN3, RASGEF1A, GPR108, CCDC138, ZNF410, TRIM2, NAGK, VPS29

Column: 13099_2021_474_MOESM6_ESM.xlsx-G_Lactobacillus_RNT-mol_name
Caption: The integral fine mapping results are shown in Additional file 5, **6**  Additional file 6: Table S6. Fine mapping results for gut microbiota in transverse colon
Genes (100): PGF, SLC25A29, TTLL5, STK32C, ASAH1, PCM1, GUSB, CCDC138, C3orf38, ANAPC7, NLRC4, KCTD10, RASAL1, SLC25A41, SKOR1, VOPP1, HEMK2, RWDD2B, HEATR4, RASGEF1A, CGGBP1, PADI2, SULT1C4, ERV3-1, ADGRE1, BEGAIN, GCC2, NAGK, IQCH, ABCD4, POC5, ZNF107, EIF2B2, ARFIP1, ENTPD5, KLHDC7A, GPN3, RABGEF1, TRIM2, MAPKAPK5, ARPC3, CERS4, CLEC4G, TIPIN, NPIPA2, CCT8, MLH3, PPP2R2D, ZNF117, CD207, JAKMIP3, RPS6KL1, EDEM1, MTMR7, ACOT4, TIMCC, DPYSL4, PTGR2, ZNF410, JAK1, ZNF33B, GIT2, CRCP, NUPR2, CLEC4M, CCT6A, LIN52, XAB2, AP3M2, CROCC, SUMF1, SGIP1, ACOT1, ESRRB, ZNF273, LRRC27, FBXO41, NBPF1, DCAF4, ZNF217, RMND1, ZNF713, WDR25, CSGALNACT2, ANK1, ACOT2, VPS29, TMEM116, ZC3H12D, ANKDD1B, ZNF736, PDGFRL, GPR108, CFAP46, ZDHHC2, FAM216A, LTN1, SULT1C2, NSA2, TTC27

Column: 13099_2021_474_MOESM6_ESM.xlsx-G_Lactococcus_RNT-ens_gene_id
Caption: The integral fine mapping results are shown in Additional file 5, **6**  Additional file 6: Table S6. Fine mapping results for gut microbiota in transverse colon
Genes (174): DDX60L, CALML6, MRPL19, NUDT14, YDJC, HNRNPA1L2, CTSS, COX16, EFCAB5, CCT6B, PCNX1, TP53I13, SIDT2, GOSR1, TEKTIP1, ZNF74, FLVCR1, TOP3B, ALDH9A1, ZNF736, APBA2, TATDN3, ITGAD, SIVA1, TMCO1, MAPK12, ERV3-1, CRLF3, ACR, SSU72, GUSB, INPP5E, UMODL1, SCO2, ISG15, NDST1, SLC5A2, ZNF646, MRM2, GABRB3, SEMA6C, CLIC3, LRRC15, WWC2, TMEM98, SLC36A1, TMEM220, POLE4, CDC42SE1, RCVRN, TDRKH, ANXA9, CCDC116, EIF3B, RABGEF1, HMGXB3, LYSMD1, LFNG, MRPL40, SETDB1, PHGR1, SLC35E2B, CDK11B, RABL6, TEFM, SEC16A, PPIL2, MYO18A, HDAC10, DCTD, CKAP2, PHPT1, IVD, SMIM24, GNA12, CRELD2, SERPIND1, DNLZ, RPRD2, PKD1L1, PIP4K2A, PPP6R2, FUT7, ANKRD24, CHKB, MRPL54, SNAP29, SNX8, BTBD6, SSH2, BACE2, PLCB2, NDUFA12, SNRPF, ENTR1, BCL7C, SRP14, ZNF107, CDC45, CACTIN, THOP1, PCDHB16, GON7, F11, PCDHA2, NCLN, C2CD2, PPM1F, ITFG1, FAM3B, GCFC2, CLCN3, MGST3, TIGD6, ATAD3C, PERM1, FAM149A, HORMAD1, PCDHB8, ZNF273, PCYOX1L, TFF3, CENPU, TXNRD2, ANGEL2, DOHH, PCDHB2, FCHSD1, CDK11A, KRABD5, ANKRD65, LMAN1, RNF14, SCO1, THEM4, TARS2, SLC5A9, ARSA, FXYD2, INTS11, CLBA1, CPT1B, LZTR1, ATAD3B, PI4KA, KLKB1, PITRM1, MXRA8, SLC6A7, C1orf159, RABL2B, UPP1, BRF1, THAP7, SNAPC4, CPN2, NSL1, KNSTRN, STX1B, MED15, CDKAL1, AMDHD1, MX1, ALG12, CBR4, LSG1, PCDHB12, LIG3, UBAC1, CRCP, ARVCF, EIF2AK4, LONP2, ANKRD13B

Column: 13099_2021_474_MOESM6_ESM.xlsx-G_Lactococcus_RNT-mol_name
Caption: The integral fine mapping results are shown in Additional file 5, **6**  Additional file 6: Table S6. Fine mapping results for gut microbiota in transverse colon
Genes (177): GUSB, MGST3, ANKRD65, PERM1, SCO2, CDC45, UMODL1, PPIL2, COX16, SLC5A2, THOP1, TFF3, INTS11, UBAC1, SIDT2, SLC6A7, PKD1L1, SETDB1, ARSA, PCDHB16, SRP14, PCNX1, GON7, TIGD6, GNA12, CLIC3, PCDHA2, LYSMD1, CRLF3, CDK11B, TMEM98, ANKRD13B, MRPL40, CDKAL1, SEMA6C, SMIM24, MMP23B, TARS2, ARVCF, CALML6, CDC42SE1, ANKRD24, MRM2, SLC35E2B, MED15, ZNF736, BCL7C, FLVCR1, EIF3B, F11, RNF14, SLC5A9, PCDHB12, LFNG, NUDT14, C1orf159, TOP3B, ANXA9, CENPU, HMGXB3, LSG1, SNAPC4, TDRKH, NDUFA12, RABL6, PCDHB8, APBA2, CKAP2, TATDN3, BRF1, EFCAB5, SNAP29, PCYOX1L, UPP1, SLC36A1, CDK11A, YDJC, KNSTRN, MRPL19, RPRD2, ALG12, CBR4, GCFC2, TEKTIP1, RABL2B, BTBD6, PI4KA, ZNF273, CLCN3, ZNF107, HORMAD1, ATAD3C, GABRB3, PHGR1, FAM149A, CHKB, EIF2AK4, MRPL54, NDST1, ZNF646, TP53I13, HDAC10, FUT7, TEFM, PHPT1, SERPIND1, STX1B, ERV3-1, RCVRN, DCTD, ALDH9A1, KRABD5, PPP6R2, CLBA1, CCT6B, CCDC116, PPM1F, TMCO1, THAP7, FAM3B, ENTR1, TMEM220, ITGAD, PITRM1, ANGEL2, FCHSD1, MX1, MAPK12, ITFG1, CPN2, LONP2, CRCP, CPT1B, ZNF74, HNRNPA1L2, DDX60L, MYO18A, RABGEF1, SNX8, PIP4K2A, DNLZ, FXYD2, SCO1, TXNRD2, AMDHD1, ISG15, CTSS, GOSR1, CRELD2, WWC2, LRRC15, NCLN, KLKB1, THEM4, SSH2, BACE2, LMAN1, SSU72, POLE4, MXRA8, NSL1, SIVA1, ACR, INPP5E, SEC16A, ATAD3B, LIG3, LOC102724971, DOHH, SNRPF, IVD, ZNF117, CACTIN, PLCB2, C2CD2, LZTR1, PCDHB2

Column: 13099_2021_474_MOESM6_ESM.xlsx-G_Methanobrevibacter_RNT-ens_gene_id; 13099_2021_474_MOESM6_ESM.xlsx-G_Methanobrevibacter_RNT-mol_name
Caption: The integral fine mapping results are shown in Additional file 5, **6**  Additional file 6: Table S6. Fine mapping results for gut microbiota in transverse colon
Genes (64): ISYNA1, CYP4F11, PARP8, PIP4K2A, BABAM1, GPR158, MAN2B2, CCK, WRN, RAB8A, SLC4A10, KCNIP3, ANKRD36B, ANKLE1, CIAO1, FAM178B, ITPRIPL1, ZNF619, TCTN3, ANKRD36C, CNGA3, NEURL3, NNT, FAHD2B, AK8, POMT1, ANKRD36, PDE4C, AXDND1, DDA1, GPR39, ACTR1B, CYP2C8, TTC6, SETX, OCEL1, C5orf34, ZNF514, CNNM4, IL20RB, PCCB, CYP4F2, GPAT2, PRORP, SSBP4, UNC50, SEC22C, RALGAPA1, DNAH5, MRPL34, ENTPD1, LEPROTL1, EEF1E1, ULK4, ADRA2B, IQCN, SERPINE2, HAUS8, PAIP1, TNFRSF8, MFN2, C19orf44, PGPEP1, RPL14

Column: 13099_2021_474_MOESM6_ESM.xlsx-G_Odoribacter_RNT-ens_gene_id; 13099_2021_474_MOESM6_ESM.xlsx-G_Odoribacter_RNT-mol_name
Caption: The integral fine mapping results are shown in Additional file 5, **6**  Additional file 6: Table S6. Fine mapping results for gut microbiota in transverse colon
Genes (42): KCNJ10, PLPP2, RBL2, INPP5B, VSIG8, ATP8B3, PABPC4, LPCAT2, FAM174C, AKTIP, VANGL2, BMP8A, AP3D1, BSG, OXCT2, CSNK1G2, CWF19L2, TAGLN2, AFDN, GPX4, WDR18, C2CD4C, ELMOD1, FRMD1, NDUFS7, PCSK4, PPT1, RAB15, SHC2, POLR2E, ABCA7, GRIN3B, NPHP4, MTHFD1, CES1, ATP5F1D, AMH, PPIE, NHLH1, EFNA2, VRK2, NDUFS5

Column: 13099_2021_474_MOESM6_ESM.xlsx-G_Oscillibacter_RNT-ens_gene_id; 13099_2021_474_MOESM6_ESM.xlsx-G_Oscillibacter_RNT-mol_name
Caption: The integral fine mapping results are shown in Additional file 5, **6**  Additional file 6: Table S6. Fine mapping results for gut microbiota in transverse colon
Genes (28): LFNG, MORN4, ARHGAP19, COLEC11, SERPINE2, GNA12, SETD9, EPB41L3, FKBP7, TCTN3, MAP3K1, C6orf120, MARVELD1, TMEM132B, EXOSC1, MRM2, GPR27, PGAM1, SDK1, POLR1D, RGS5, OSBPL6, AGA, PDE11A, WDR27, PYROXD2, RRP12, ALDH9A1

Column: 13099_2021_474_MOESM6_ESM.xlsx-G_Parabacteroides_RNT-ens_gene_id; 13099_2021_474_MOESM6_ESM.xlsx-G_Parabacteroides_RNT-mol_name
Caption: The integral fine mapping results are shown in Additional file 5, **6**  Additional file 6: Table S6. Fine mapping results for gut microbiota in transverse colon
Genes (53): MPC2, SLC28A2, MED20, AK1, MDGA1, FRMD5, TIPRL, AFG2B, KBTBD2, C9orf78, KIF6, MIS18BP1, ENDOG, ODF2, NAIF1, METTL13, FMO4, TRIM69, BMPER, PIBF1, RNF8, CREG1, SUCO, CRAT, SH3GLB2, URM1, FRS3, SPOUT1, GUCA1B, SHF, IPO8, NFYA, PKN3, TSPYL5, NMRK1, PTPA, VAMP4, PHYHD1, SPG11, PIGC, DENND5B, BTBD9, DPM2, POGK, GPA33, PIP5KL1, MAEL, CATSPER2, CAPZA2, HEATR3, C9orf40, DCAF13, FMO2

Column: 13099_2021_474_MOESM6_ESM.xlsx-G_Paraprevotella_RNT-ens_gene_id; 13099_2021_474_MOESM6_ESM.xlsx-G_Paraprevotella_RNT-mol_name
Caption: The integral fine mapping results are shown in Additional file 5, **6**  Additional file 6: Table S6. Fine mapping results for gut microbiota in transverse colon
Genes (43): DAGLB, ANAPC4, CCZ1B, BORCS7, RAD51C, HSD17B11, SBSPON, HSD17B13, DNAH5, WSB2, STN1, AS3MT, TRIO, GSTO1, BARX2, HNMT, NFRKB, ITPRIP, SKA2, TRIM37, SLK, CFAP43, APLP2, MGMT, NUDT9, RAC1, TEX14, CYTH3, GLRX3, SEC61A2, ECHDC3, ARL3, CCZ1, SLC68A1, MAN2B2, SUPT4H1, SFXN2, DENND5B, PTPN13, NAP1L5, PMS2, CALHM2, PKP2

Column: 13099_2021_474_MOESM6_ESM.xlsx-G_Parasutterella_RNT-ens_gene_id; 13099_2021_474_MOESM6_ESM.xlsx-G_Parasutterella_RNT-mol_name
Caption: The integral fine mapping results are shown in Additional file 5, **6**  Additional file 6: Table S6. Fine mapping results for gut microbiota in transverse colon
Genes (69): CSNK2A2, ATP6V1E2, PRCP, FASTKD5, ENTR1, FKRP, UBOX5, TVP23B, RAB38, PPFIA3, NOP56, PLLP, LINS1, FUT2, TKTL2, KNOP1, GOT2, TOP3A, IZUMO1, STRN4, PLEKHH2, CALM3, DCAF16, LIG1, RUVBL2, CNOT1, PRPSAP2, UBAC1, SPMIP8, PROM1, NOP53, PLA2G4C, CDC25B, POLR2C, ATG10, SRBD1, ODAD1, ATPAF2, LRRK1, VPS35L, TNFRSF11B, DDRGK1, CCDC90B, LRRC75A, CAMKMT, BMPER, MYO15A, DNLZ, ALKBH5, LRPPRC, CARD8, QDPR, NPY1R, FLCN, NTN5, RPS23, DHX34, TMEM143, NUCB1, CCDC9, SHMT1, ITPA, MPRIP, DRG2, MAVS, SELENOW, KBTBD2, OMA1, RNF112

Column: 13099_2021_474_MOESM6_ESM.xlsx-G_Phascolarctobacterium_RNT-ens_gene_id; 13099_2021_474_MOESM6_ESM.xlsx-G_Phascolarctobacterium_RNT-mol_name
Caption: The integral fine mapping results are shown in Additional file 5, **6**  Additional file 6: Table S6. Fine mapping results for gut microbiota in transverse colon
Genes (33): PROM1, CAVIN3, SERPINE2, SMPD1, ERCC5, SKA2, UBQLNL, QDPR, EPB41L3, CTU2, RAD51C, C11orf42, FGF14, APRT, KLHDC4, PDHB, EEF1E1, TRIM68, FHIP1B, DCAF16, TRIM37, EDEM3, SUPT4H1, COLEC11, IVNS1ABP, RNF166, AGA, RTP4, RPP14, TEX14, ACOX2, ABHD6, SLC10A2
